Paper: PMC5108657
Gene lists read by software from the paper's tables and supplementary files (Rummagene). Names were converted to human gene symbols, whatever the organism studied; row order is not kept.

Column: v1.xml-Table_V-Gene
Genes (9): IL1B, MAPK3, NOS2, CAT, BDNF, MAPK1, HMOX1, CASP3, TH
